Paper: PMC13713692
Source: Rummagene, which extracts columns of genes from supplementary tables. Genes are given as human symbols even where the study used another organism, and not in the table's order.

Column: Data_Sheet_1.docx-4-Gene
Genes (78): ABCB1, ABCG2, ABO, ANKRD33, APOA5, APOE, ATP1B1, ATP2B1, BDKRB2, BNC2, CASZ1, CDK6, CENPQ, CES1, CHIA, COL4A2, COQ2, CYP1A2, CYP2B6, CYP2C19, CYP2C9, CYP2D6, CYP3A4, CYP3A5, CYP4F2, DEFB1, DYM, EBF2, EDNRA, EVX1, FGA, FGD5, FGF5, FIGN, FN1, FURIN, HDAC9, HHIPL1, HOXC4, HTRA1, IL6R, INPP5B, ITGA2, ITGB3, JCAD, KIF6, LAMC1, LIPA, LTC4S, MED12L, NBEAL1, NCOR2, NOA1, NOS3, OVOL1, P2RY1, PCDH18, PDE3A, PEAR1, POLR2A, PON1, POR, PRDM16, PRRX1, PTCH1, PTK2, RPRML, SH3PXD2A, SLC22A7, SLCO1B1, SVIL, THADA, THAP5, TLNRD1, TMEM41B, TRIM36, ZCCHC14, ZFHX3
